Paper: PMC11090696
Gene lists read by software from the paper's tables and supplementary files (Rummagene). Names were converted to human gene symbols, whatever the organism studied; row order is not kept.

Column: etat-05-1002222.nxml-Table_3-Gene_involved
Genes (5): VHL, RET, EPAS1, FH, NF1
